Paper: PMC7870822 (part 3 of 12)
Source: Rummagene, which extracts columns of genes from supplementary tables. Genes are given as human symbols even where the study used another organism, and not in the table's order.

Column: 41467_2021_21146_MOESM12_ESM.xlsx-Supplemental_Data_File_10-Unnamed_123
Caption: according to analyses using the hypergeometric test (Supplementary Fig. 4a and Supplementary Data Files 8–**10**)  Supplementary Data 10
Genes (29): BAX, C1orf21, CD8A, CNR2, CYP2C19, EDN1, FAM167A, FANCI, FGFR3, GRIN2A, ICOS, IFNG, IL10, KCNJ11, KDR, MAOB, MDM2, MMP9, NDUFS8, NFKB1, PLIN2, PPARG, RAD18, RORA, STAT3, TAP2, TCP1, TFRC, TYMS

Column: 41467_2021_21146_MOESM12_ESM.xlsx-Supplemental_Data_File_10-Unnamed_124
Caption: according to analyses using the hypergeometric test (Supplementary Fig. 4a and Supplementary Data Files 8–**10**)  Supplementary Data 10
Genes (29): BAK1, CARD8, CDH2, CMA1, DHFR, DNMT1, EGFR, FADS1, FLT1, GGH, GSTP1, HLA-DPB1, HMCN1, KCNJ11, KDR, KRAS, MAGI2, MBL2, MED17, MN1, MPO, NPR1, PTGS1, RORA, SERPINE1, SPAST, TRAF6, USF1, VEGFA

Column: 41467_2021_21146_MOESM12_ESM.xlsx-Supplemental_Data_File_10-Unnamed_125
Caption: according to analyses using the hypergeometric test (Supplementary Fig. 4a and Supplementary Data Files 8–**10**)  Supplementary Data 10
Genes (29): ABCA1, ACE, AGTR2, BAX, CAMSAP2, CASP8, CRP, CXCL12, CXCR1, DKK2, EGFR, ENG, FAM167A, FCER1G, HLA-DRB1, HSD11B1, IL17F, IL2RB, KIR2DL4, LEPR, LRP1, MDM2, MSRA, NOD1, PAFAH1B1, PXDN, SERPINA1, SHMT1, TNC

Column: 41467_2021_21146_MOESM12_ESM.xlsx-Supplemental_Data_File_10-Unnamed_126
Caption: according to analyses using the hypergeometric test (Supplementary Fig. 4a and Supplementary Data Files 8–**10**)  Supplementary Data 10
Genes (29): ABL2, ATM, CASP9, CCL5, CFH, CHD6, CSNK1G2, CYP1A1, DPYD, EFNB2, EME1, FCGR3B, FGF5, GPX1, HSPA1B, IL1A, IL33, INSIG2, IRAK1, KAT2A, KIR2DL1, KIR2DS3, LOX, NOTCH3, PPARG, PPP3R2, PXK, RTN4, SIM1

Column: 41467_2021_21146_MOESM12_ESM.xlsx-Supplemental_Data_File_10-Unnamed_127
Caption: according to analyses using the hypergeometric test (Supplementary Fig. 4a and Supplementary Data Files 8–**10**)  Supplementary Data 10
Genes (29): AGT, BUB1, CCL11, CCL2, CD36, CSTB, CYP1A2, CYP2C19, CYP2C9, F13B, FABP2, FN1, GPX1, GREM1, IKZF1, IL2, IRS1, KIR2DS4, MPL, NAT2, NCF4, NOD2, NOTCH4, PON2, PON3, PPP1R3B, PTPN11, SLC30A8, TLR4

Column: 41467_2021_21146_MOESM12_ESM.xlsx-Supplemental_Data_File_10-Unnamed_128
Caption: according to analyses using the hypergeometric test (Supplementary Fig. 4a and Supplementary Data Files 8–**10**)  Supplementary Data 10
Genes (29): ACADM, ACE, AFF3, APOE, CAMK1D, CMA1, CSF2, DBH, ERCC3, ETS1, FGFR4, GSTA1, IL10RB, IL1R1, ITGB3, KIR2DL4, MIF, MMP3, NFATC4, NFIL3, OAS1, PDGFB, SEMA3C, SLC2A9, TBX5, TBXA2R, TGFBR1, TIMP2, XRCC1

Column: 41467_2021_21146_MOESM12_ESM.xlsx-Supplemental_Data_File_10-Unnamed_129
Caption: according to analyses using the hypergeometric test (Supplementary Fig. 4a and Supplementary Data Files 8–**10**)  Supplementary Data 10
Genes (29): AICDA, ATP2A2, BCR, CBS, CCL5, CHRM2, CYP1A1, DRD2, F2RL2, FPR1, GALNT6, GATA6, GSR, GSTM3, HBB, HNF1A, HP, HSPA1L, IFNGR1, IGF1, KIR2DL5A, MED15, NLRP1, OGG1, PAX2, PTPRC, SCARB1, SOCS2, SOD2

Column: 41467_2021_21146_MOESM12_ESM.xlsx-Supplemental_Data_File_10-Unnamed_130
Caption: according to analyses using the hypergeometric test (Supplementary Fig. 4a and Supplementary Data Files 8–**10**)  Supplementary Data 10
Genes (29): ABCA4, ALG8, BDNF, CDKN2A, CHIT1, CXCL12, CYP2C9, DYRK1A, F13B, FASLG, FCGR2B, IFIH1, IL12B, IL2, IL5RA, ITGB1BP2, LTC4S, MAK, NTRK3, PDLIM1, PLA2G7, POLR2E, PYCARD, RFC1, RYR2, TGFB1, TYMS, UNG, WT1

Column: 41467_2021_21146_MOESM12_ESM.xlsx-Supplemental_Data_File_10-Unnamed_131
Caption: according to analyses using the hypergeometric test (Supplementary Fig. 4a and Supplementary Data Files 8–**10**)  Supplementary Data 10
Genes (29): ARHGAP9, CCL26, COL8A1, CTLA4, EPHX1, FCGR2A, FOXP3, GCKR, HFE, HLA-G, IL1A, IRX4, KCNJ3, KIR2DL5A, KIR3DL2, KIT, KRT18, MDM4, MMP9, NLRP3, PLA2G4A, POLK, PTGIS, REL, SDHB, SNX33, TLR8, VASH1, WAS

Column: 41467_2021_21146_MOESM12_ESM.xlsx-Supplemental_Data_File_10-Unnamed_132
Caption: according to analyses using the hypergeometric test (Supplementary Fig. 4a and Supplementary Data Files 8–**10**)  Supplementary Data 10
Genes (29): ADA, ARL15, CD28, CLPTM1L, CXCR1, EDN1, ERCC2, FGFR4, FLT3, HMOX1, HSD17B2, MBNL1, MET, MYD88, PKD1, POLE, PRKCQ, RET, RMI1, RORB, SELE, SERPINA3, TFB1M, TGFB1, TIRAP, TLR7, TNFRSF1B, UCP1, ULK3

Column: 41467_2021_21146_MOESM12_ESM.xlsx-Supplemental_Data_File_10-Unnamed_133
Caption: according to analyses using the hypergeometric test (Supplementary Fig. 4a and Supplementary Data Files 8–**10**)  Supplementary Data 10
Genes (29): ABCC9, AQP2, ATXN1, CACNB2, CD58, CDKL5, FPR1, GZMB, HLA-C, HTR2A, IL16, ITGAV, KIR2DL4, KIR2DS2, MTRR, NAT1, PCSK9, PPARGC1A, PPBP, PRL, PSMB8, PUS1, SESN3, SLC6A4, SOD1, TLR2, UGT2B7, VEGFB, XRCC4

Column: 41467_2021_21146_MOESM12_ESM.xlsx-Supplemental_Data_File_10-Unnamed_134
Caption: according to analyses using the hypergeometric test (Supplementary Fig. 4a and Supplementary Data Files 8–**10**)  Supplementary Data 10
Genes (29): ABCA4, ADH1C, APLN, APOA2, CCR6, CSF1, ENG, ERBB2, FGFR1, HLA-DRA, IDH2, IL12RB1, IL23R, ITGAM, ITPA, MICA, MTR, NTRK2, PABPN1, PLG, PNPLA3, PRKCSH, RECQL4, RFC1, SESN2, TLR5, TLR9, UGT2B15, VCAM1

Column: 41467_2021_21146_MOESM12_ESM.xlsx-Supplemental_Data_File_10-Unnamed_135
Caption: according to analyses using the hypergeometric test (Supplementary Fig. 4a and Supplementary Data Files 8–**10**)  Supplementary Data 10
Genes (29): ADRA2B, BRAF, CALCA, CIITA, CST3, CYP2C9, CYP4F2, EPHX1, ERCC6, FTO, GAB1, HLA-E, IFNG, IL4, IL9, ITGB3, KIF5A, LTV1, MMP3, MTHFD1, PDGFRA, POLL, PRODH, RUNX1, SERPINA1, TOLLIP, TP73, TRIM11, WT1

Column: 41467_2021_21146_MOESM12_ESM.xlsx-Supplemental_Data_File_10-Unnamed_136
Caption: according to analyses using the hypergeometric test (Supplementary Fig. 4a and Supplementary Data Files 8–**10**)  Supplementary Data 10
Genes (29): AGER, APOA1, CAV3, CD40LG, CDKN2A, CX3CR1, CYBA, DICER1, FASLG, FCN2, FGG, GALNT12, IFIH1, IKZF3, ITPA, KIR2DS2, KRAS, MC1R, MYOCD, PALD1, PECAM1, PHF2, PLAT, PMS2, PPARA, PRKN, RB1, RNF213, ZDHHC9

Column: 41467_2021_21146_MOESM12_ESM.xlsx-Supplemental_Data_File_10-Unnamed_137
Caption: according to analyses using the hypergeometric test (Supplementary Fig. 4a and Supplementary Data Files 8–**10**)  Supplementary Data 10
Genes (29): ADRB3, AGTR2, AZIN1, CASP7, CD2AP, CDC27, CDK2, CHIA, CLPTM1L, COG2, CYP1A1, CYP2A6, EGF, GC, GHR, IL13, KIT, LEP, MMP9, NEUROD1, NLRP3, NOTCH1, NQO1, PON1, SOX5, SPP1, TNFRSF25, VHL, YME1L1

Column: 41467_2021_21146_MOESM12_ESM.xlsx-Supplemental_Data_File_10-Unnamed_138
Caption: according to analyses using the hypergeometric test (Supplementary Fig. 4a and Supplementary Data Files 8–**10**)  Supplementary Data 10
Genes (28): AGT, CD28, COL1A1, DNMT1, EDNRA, EFNB2, ETS1, F2, FADS1, FCGR2A, FKRP, FRZB, GNB3, GSTP1, GUCY1A2, IFNAR1, KHNYN, KLKB1, MBL2, MLX, NIPA2, NOD2, NRXN3, PSMB8, RHPN2, SLC25A24, TLR2, VDR

Column: 41467_2021_21146_MOESM12_ESM.xlsx-Supplemental_Data_File_10-Unnamed_139
Caption: according to analyses using the hypergeometric test (Supplementary Fig. 4a and Supplementary Data Files 8–**10**)  Supplementary Data 10
Genes (28): AR, BRAF, CD28, CD40, CDK1, CNR1, CNTNAP2, FCGR3A, H2AX, HLA-B, HLA-DRB3, HLA-G, IGF1, IL6, LPA, LRP5, MDC1, MICA, PREP, RAPGEF5, SAA1, SCNN1B, SFTPD, SLC25A46, SREBF1, STAT4, TAP2, TGFBR3

Column: 41467_2021_21146_MOESM12_ESM.xlsx-Supplemental_Data_File_10-Unnamed_140
Caption: according to analyses using the hypergeometric test (Supplementary Fig. 4a and Supplementary Data Files 8–**10**)  Supplementary Data 10
Genes (29): ADIPOQ, AGER, APOB, ARL11, ATIC, CDH1, CHEK1, CYP1A1, DLG3, ERCC4, ESR1, ESR2, GDI1, HMGCR, HP, HTR1E, IFNAR2, IGF1, KIR2DL3, LTA, PARP1, PXDNL, RABGAP1L, RPGR, SCGB1A1, SLC19A1, SLC9A3, TLR3, TTN

Column: 41467_2021_21146_MOESM12_ESM.xlsx-Supplemental_Data_File_10-Unnamed_141
Caption: according to analyses using the hypergeometric test (Supplementary Fig. 4a and Supplementary Data Files 8–**10**)  Supplementary Data 10
Genes (29): BAD, BCL2, BUB1, CD86, CDH13, CFH, CHEK2, COX10, CRP, CXCL11, EPHB6, FABP2, GNAS, HLA-DPB1, IFNGR1, IGF2, IGFBP7, IL4R, KCNJ11, KIR2DS3, MPO, NQO1, OGG1, PROZ, REV3L, SLCO1B1, TNFSF11, TRIB2, ZIC3

Column: 41467_2021_21146_MOESM12_ESM.xlsx-Supplemental_Data_File_10-Unnamed_142
Caption: according to analyses using the hypergeometric test (Supplementary Fig. 4a and Supplementary Data Files 8–**10**)  Supplementary Data 10
Genes (27): AKT1, C1QA, CD4, CDC73, COMT, CR1, ERCC6, GLA, GLIS3, GP1BA, IL1R1, IL1RN, IRAK1, KIR3DL2, KRAS, MTRR, MVK, MYH14, MYH6, NAT2, NOD2, PARP1, PARP2, PMS2, POLG, SIX4, TYR

Column: 41467_2021_21146_MOESM12_ESM.xlsx-Supplemental_Data_File_10-Unnamed_143
Caption: according to analyses using the hypergeometric test (Supplementary Fig. 4a and Supplementary Data Files 8–**10**)  Supplementary Data 10
Genes (28): AHSG, ASXL1, BRAF, CD226, COL1A1, COX8A, CSF1R, CTCFL, FANCE, GSTA1, HARS1, HMOX1, HNRNPU, IL1A, IL2RB, KRAS, LDLR, LRP1, MBL2, MICA, MLIP, NAT1, NOS2, ORM1, PPP3CB, PROC, TYMS, XRCC1

Column: 41467_2021_21146_MOESM12_ESM.xlsx-Supplemental_Data_File_10-Unnamed_144
Caption: according to analyses using the hypergeometric test (Supplementary Fig. 4a and Supplementary Data Files 8–**10**)  Supplementary Data 10
Genes (28): APEH, AR, CCR3, CEBPA, CTNNA3, CTNNB1, DEAF1, EPHX2, HTT, IL17F, IL21, IL5RA, ITGAM, KCNMB1, MGST1, MMP2, NAT2, PECAM1, POMC, PSMA6, RECQL, RECQL4, SERPINE1, SLC16A3, SLC2A2, TBX20, TCF7L2, UBE2L3

Column: 41467_2021_21146_MOESM12_ESM.xlsx-Supplemental_Data_File_10-Unnamed_145
Caption: according to analyses using the hypergeometric test (Supplementary Fig. 4a and Supplementary Data Files 8–**10**)  Supplementary Data 10
Genes (28): ACE2, ADORA2A, AKR1B1, ALOX15, BDNF, C5, CD247, CYP19A1, CYP2A6, CYP2C9, DAPK1, DCHS1, EPHX1, HLA-DPB1, HTR1B, IL18, IL6R, IRF8, ITGA2, KIF6, NPM1, PIK3CA, PSAP, SFRP2, SLC39A8, SMAD2, TGFBR2, TPH2

Column: 41467_2021_21146_MOESM12_ESM.xlsx-Supplemental_Data_File_10-Unnamed_146
Caption: according to analyses using the hypergeometric test (Supplementary Fig. 4a and Supplementary Data Files 8–**10**)  Supplementary Data 10
Genes (28): ADAMTSL3, ALOX15, ATG5, ATP2A2, BCL2L2, C1GALT1, C3, CD28, CHRM2, COX8A, CREBZF, CYP3A4, DGCR8, FGFR3, GH2, HBB, LY96, NAMPT, PDX1, RXFP2, SELPLG, SERPINA10, SLC22A4, SLC6A4, SRSF2, TAP1, TLR4, TNFRSF1B

Column: 41467_2021_21146_MOESM12_ESM.xlsx-Supplemental_Data_File_10-Unnamed_147
Caption: according to analyses using the hypergeometric test (Supplementary Fig. 4a and Supplementary Data Files 8–**10**)  Supplementary Data 10
Genes (29): ACACA, ALOX5AP, APOA5, ASXL1, BMP1, C4B, CFB, COL3A1, COL6A1, CTNNAL1, CXADR, CYBA, FLT3, GLA, ICAM1, IL7R, IRS1, KLF5, NCF2, NLRP1, PARP4, POLG, PTGS1, PTPN22, RNF213, SH3BGRL2, SOD2, STAT1, TLR5

Column: 41467_2021_21146_MOESM12_ESM.xlsx-Supplemental_Data_File_10-Unnamed_148
Caption: according to analyses using the hypergeometric test (Supplementary Fig. 4a and Supplementary Data Files 8–**10**)  Supplementary Data 10
Genes (29): APOL1, BMP4, CAT, CCDC86, CCR5, CDH1, CYP2C19, DSP, ENO3, FANCL, GADD45A, GAS6, HLA-C, IL2RB, LCN2, LTC4S, MBL2, NDUFS7, NF1, PCSK9, PRKCA, PROCR, RGN, SH2B1, TFF2, TLR3, TNFRSF11B, TNFRSF13B, USF1

Column: 41467_2021_21146_MOESM12_ESM.xlsx-Supplemental_Data_File_10-Unnamed_149
Caption: according to analyses using the hypergeometric test (Supplementary Fig. 4a and Supplementary Data Files 8–**10**)  Supplementary Data 10
Genes (29): AGTR1, ALOX5AP, CBS, CX3CR1, CYP3A4, DDX1, EPO, ETFA, FXN, FYN, HSD3B1, IL4R, IL5, ITGB3, JUNB, LRP5, MBOAT7, MPL, MS4A2, PTCH1, PTPRC, SHMT1, SLC22A1, SLC6A5, SLCO1B1, TDG, TLR3, TNFRSF1B, VCAM1

Column: 41467_2021_21146_MOESM12_ESM.xlsx-Supplemental_Data_File_10-Unnamed_150
Caption: according to analyses using the hypergeometric test (Supplementary Fig. 4a and Supplementary Data Files 8–**10**)  Supplementary Data 10
Genes (28): ABCB1, ARID1B, ARSA, B3GALNT1, CALR, DDR2, F5, GCKR, GPX4, HLA-DQA2, HNF1A, HP, HRC, IRF1, ITGA2, MYD88, NCAM1, PARP1, PROCR, RINT1, SH2B3, SLC22A11, SMUG1, SPRED2, STK11, TLR8, VLDLR, XRCC1

Column: 41467_2021_21146_MOESM12_ESM.xlsx-Supplemental_Data_File_10-Unnamed_151
Caption: according to analyses using the hypergeometric test (Supplementary Fig. 4a and Supplementary Data Files 8–**10**)  Supplementary Data 10
Genes (29): ABO, ADM, APOL1, ATP1B4, C4A, CARD8, CDKN2A, CYP3A4, GALC, HLA-A, HSPA1A, IFNGR1, IL2, ISL1, ITGA2, KCNN4, KLF1, KLK1, MDM2, POR, PPARD, PTPRS, RPS6KA3, SEMA3C, STK25, STXBP5L, SUMO4, TREX1, TXNDC5

Column: 41467_2021_21146_MOESM12_ESM.xlsx-Supplemental_Data_File_10-Unnamed_152
Caption: according to analyses using the hypergeometric test (Supplementary Fig. 4a and Supplementary Data Files 8–**10**)  Supplementary Data 10
Genes (28): BIRC5, COG2, DPEP1, ENPP1, FXN, FZD4, GALNT11, GPX4, HLA-DRA, HMOX1, IFNGR2, KIR2DS4, KIR3DL2, MTRR, MYOD1, NAT2, NDE1, NF1, NPPA, PECAM1, REV1, RPP30, RUNX1, SERPINC1, SHBG, SLIT2, TCF7L2, VCAM1

Column: 41467_2021_21146_MOESM12_ESM.xlsx-Supplemental_Data_File_10-Unnamed_153
Caption: according to analyses using the hypergeometric test (Supplementary Fig. 4a and Supplementary Data Files 8–**10**)  Supplementary Data 10
Genes (29): ABCG1, ABCG8, ADRB2, AGTR1, ANGPTL4, AURKA, COXFA4, FCGR3A, GALNT6, GMPPB, ICAM1, IFNGR2, IGFBP3, IL17F, IL22, IRAK3, JAK3, MMP8, NRAP, POLG, PON2, PPP1CB, PPP1R3B, RACK1, SLC6A2, SNAPC1, SOD2, TIRAP, TNN

Column: 41467_2021_21146_MOESM12_ESM.xlsx-Supplemental_Data_File_10-Unnamed_154
Caption: according to analyses using the hypergeometric test (Supplementary Fig. 4a and Supplementary Data Files 8–**10**)  Supplementary Data 10
Genes (29): ATG16L1, BACH2, CALCR, CHRM3, COMT, CYP1A1, DCTPP1, ESR1, ESR2, EXT2, FGFR4, FUT3, HMOX1, IL12A, IL1R1, IL4R, KIR2DL4, LEPR, MAOA, MC4R, MDM2, MICA, MPV17, NDUFB3, PON1, PTGS2, SLC10A2, SOD3, SP1

Column: 41467_2021_21146_MOESM12_ESM.xlsx-Supplemental_Data_File_10-Unnamed_155
Caption: according to analyses using the hypergeometric test (Supplementary Fig. 4a and Supplementary Data Files 8–**10**)  Supplementary Data 10
Genes (28): ADCY9, CAV2, CCR3, CDKN2B, CHSY1, CLCN1, CXCL12, DHFR, F10, FAP, GDF6, GHRL, IL13, INS, ITGB3, MCPH1, MED13L, MIF, MMP1, MMP2, MYH1, NOD1, NOTCH1, PROC, SLC22A12, TG, TNFSF4, XIAP

Column: 41467_2021_21146_MOESM12_ESM.xlsx-Supplemental_Data_File_10-Unnamed_156
Caption: according to analyses using the hypergeometric test (Supplementary Fig. 4a and Supplementary Data Files 8–**10**)  Supplementary Data 10
Genes (29): ACVRL1, ADD1, ADORA2A, CDKN1B, CMA1, CRB1, CYP2C19, F5, GAA, GHRL, MGP, MMP9, MTR, MYH8, NFKBIA, NINL, NOTCH4, PDE1A, PNPT1, PRKCB, PRKCQ, PTPN2, RPA2, SMAD4, TLR3, TTN, UMOD, WDR77, XRCC1

Column: 41467_2021_21146_MOESM12_ESM.xlsx-Supplemental_Data_File_10-Unnamed_157
Caption: according to analyses using the hypergeometric test (Supplementary Fig. 4a and Supplementary Data Files 8–**10**)  Supplementary Data 10
Genes (28): AFF3, AGXT, AR, ATM, ATP1A2, C4A, CCL5, CCR2, CD14, CHRM2, COMT, EPHX1, ERCC6, FBXO7, GNAS, IFIH1, ITGB1BP2, LTA4H, MRPL4, MTR, NEIL2, PCSK7, PDCD1, REST, RIPK4, RPA3, SOX9, WDHD1

Column: 41467_2021_21146_MOESM12_ESM.xlsx-Supplemental_Data_File_10-Unnamed_158
Caption: according to analyses using the hypergeometric test (Supplementary Fig. 4a and Supplementary Data Files 8–**10**)  Supplementary Data 10
Genes (29): ADH1B, ADRB2, APLNR, CASP1, CDK6, CPVL, DNMT3B, F5, FLT3, FOXL2, GATA5, IL18, IL23R, LRRK2, LTC4S, MTRR, MTTP, NFKB1, PLCG1, PTGDR, PTPN11, RB1, REL, RHAG, SFXN2, SLC2A1, SP110, STXBP5, TSC2

Column: 41467_2021_21146_MOESM12_ESM.xlsx-Supplemental_Data_File_10-Unnamed_159
Caption: according to analyses using the hypergeometric test (Supplementary Fig. 4a and Supplementary Data Files 8–**10**)  Supplementary Data 10
Genes (28): ADRB3, AKR1C3, AR, ATP2A2, CCN2, COMT, CX3CR1, DRD1, EPHA3, EPHX1, IL6R, ITGA2B, MAPK1, NF1, NPPA, NUDT15, PELI1, PTPN12, PTPN2, RARA, ROBO1, SCN5A, SDHB, STAT4, TGFBR3, TOMM5, TRIM5, XRCC3

Column: 41467_2021_21146_MOESM12_ESM.xlsx-Supplemental_Data_File_10-Unnamed_160
Caption: according to analyses using the hypergeometric test (Supplementary Fig. 4a and Supplementary Data Files 8–**10**)  Supplementary Data 10
Genes (28): ABCG5, ANO3, CAVIN4, CFH, CPT2, CSF2, CYP3A4, DNMT3L, EP300, EPHX2, FLG, HLA-C, HLA-DQA1, HLA-DRB5, IRS1, KLRC4, NFKBIZ, OGG1, PLAT, PRDM1, RPP25, S100A8, TLR2, TTF1, TYK2, VKORC1, VKORC1L1, XRCC4

Column: 41467_2021_21146_MOESM12_ESM.xlsx-Supplemental_Data_File_10-Unnamed_161
Caption: according to analyses using the hypergeometric test (Supplementary Fig. 4a and Supplementary Data Files 8–**10**)  Supplementary Data 10
Genes (29): ADRB3, AKAP13, ALOX12, AQP4, ATN1, CDKN1B, CYBA, ELOVL4, ESR2, HLA-DPA1, HP, IFNG, IL1B, IL38, ITGB3, MMP16, NQO1, PENK, RAF1, REEP5, RPP40, SCGB1A1, SLC2A1, SMAD4, TF, TLR3, UCP3, UGT2B7, UNC5C

Column: 41467_2021_21146_MOESM12_ESM.xlsx-Supplemental_Data_File_10-Unnamed_162
Caption: according to analyses using the hypergeometric test (Supplementary Fig. 4a and Supplementary Data Files 8–**10**)  Supplementary Data 10
Genes (28): ABO, ACOX2, BIRC5, CASP8, CCR2, CREBBP, CYP2C9, F7, FCGR2A, H1-4, HSPA2, IL16, IL1RN, IL2, IL4, ITPA, KIF5A, KIR2DL1, LIG4, NPY, ORAI1, POLQ, PSMB8, SERPINA1, SPRY4, SYT1, TIMP3, VCAM1

Column: 41467_2021_21146_MOESM12_ESM.xlsx-Supplemental_Data_File_10-Unnamed_163
Caption: according to analyses using the hypergeometric test (Supplementary Fig. 4a and Supplementary Data Files 8–**10**)  Supplementary Data 10
Genes (28): AGTR1, CCR2, CXCR1, CYP3A4, DDHD2, DEFB1, F13A1, FAS, GJA1, HBB, HLA-DQA1, HLA-DQB1, ICOS, IFNG, IL10, IL13, IL1R1, KIR2DL3, KLC3, LGALS3, MMP2, NR1I2, PCSK1, PIEZO1, STAT1, TNNT2, TP53, TUBB1

Column: 41467_2021_21146_MOESM12_ESM.xlsx-Supplemental_Data_File_10-Unnamed_164
Caption: according to analyses using the hypergeometric test (Supplementary Fig. 4a and Supplementary Data Files 8–**10**)  Supplementary Data 10
Genes (28): ADH1B, ALDH2, APOE, BRAF, BRCA1, CD28, CGA, CNR1, CYP19A1, DEFB1, ETS1, GABRR2, GSTA1, HLA-B, IL13RA1, ITGB1, KIR2DS5, LBP, MICA, NEIL3, NOS1, NR4A2, PDGFD, POLR1H, PON1, PSMB8, RXRA, TRIB3

Column: 41467_2021_21146_MOESM12_ESM.xlsx-Supplemental_Data_File_10-Unnamed_165
Caption: according to analyses using the hypergeometric test (Supplementary Fig. 4a and Supplementary Data Files 8–**10**)  Supplementary Data 10
Genes (28): ALDH3B1, ANKZF1, CD36, CDKN1B, CHMP2A, DBP, DDX20, EDDM3B, FGFR4, FMO2, GPX1, GPX4, HLA-DRA, HLA-DRB5, IGF2, KIR2DL4, KIR3DL1, LIPC, MICB, NFKBIL1, OMG, PRKCA, PROS1, SFTPB, SLC19A1, SORT1, TGFBR1, TNFRSF1B

Column: 41467_2021_21146_MOESM12_ESM.xlsx-Supplemental_Data_File_10-Unnamed_166
Caption: according to analyses using the hypergeometric test (Supplementary Fig. 4a and Supplementary Data Files 8–**10**)  Supplementary Data 10
Genes (28): ABCC2, AGER, APOL1, COMT, CYP2C9, FCRL3, FGFR1, FH, GDF6, GINS3, GLRA1, GNB3, GNPDA2, GTF2H4, IL18, IRF7, KIR3DS1, LTA4H, MMP3, PTGER4, RAD52, SAA1, SHMT2, SLC19A1, SLC3A1, SOD2, TF, TNFSF13B

Column: 41467_2021_21146_MOESM12_ESM.xlsx-Supplemental_Data_File_10-Unnamed_167
Caption: according to analyses using the hypergeometric test (Supplementary Fig. 4a and Supplementary Data Files 8–**10**)  Supplementary Data 10
Genes (28): ANGPT2, AR, CD24, FASLG, FCER1A, GCNT2, GRIN1, HDAC2, HLA-DPB1, IL2RB, IRAK1, KTN1, LEPR, MED13L, MEFV, MPO, MTRR, NOTCH4, PLN, PTPRD, RBBP8, SH2B3, SLC25A13, SREBF1, STX1A, TCN2, TFR2, TXNRD1

Column: 41467_2021_21146_MOESM12_ESM.xlsx-Supplemental_Data_File_10-Unnamed_168
Caption: according to analyses using the hypergeometric test (Supplementary Fig. 4a and Supplementary Data Files 8–**10**)  Supplementary Data 10
Genes (27): A4GALT, AGTR1, ATM, BCL2L11, CASP14, CX3CR1, CYLD, DAGLA, EEF1A2, F12, HSPA1B, IL7R, KIR3DL2, KLRC4, LIPC, LTA, MMP1, MUC7, NOTCH4, PARK7, PDCD1, SAMSN1, SHBG, TERT, TIMP2, TLR4, TTR

Column: 41467_2021_21146_MOESM12_ESM.xlsx-Supplemental_Data_File_10-Unnamed_169
Caption: according to analyses using the hypergeometric test (Supplementary Fig. 4a and Supplementary Data Files 8–**10**)  Supplementary Data 10
Genes (28): ABCC2, AKT1, CCL3, CCL8, CCR5, CYP2C9, EDNRA, GGH, GNG2, GSTM4, IL10RA, IL9, IRF4, KRAS, LIMD1, MMP12, MMRN1, MYH14, NPY, OPA1, PLCG1, RFC3, TCF7, TOMM40, TP53, TP73, TSPYL1, VCL

Column: 41467_2021_21146_MOESM12_ESM.xlsx-Supplemental_Data_File_10-Unnamed_170
Caption: according to analyses using the hypergeometric test (Supplementary Fig. 4a and Supplementary Data Files 8–**10**)  Supplementary Data 10
Genes (27): ADRB3, APLN, ARC, CCL11, CD4, CSF2, CYP17A1, CYP24A1, DNMT3B, ERBB3, EXT1, FGA, FXR1, IL10RB, IL4R, IL6ST, LNX2, MYH13, NFKBIA, NRG1, OLIG3, PON2, PTPN2, ROBO1, SCGB1A1, STAT4, WNT1

Column: 41467_2021_21146_MOESM12_ESM.xlsx-Supplemental_Data_File_10-Unnamed_171
Caption: according to analyses using the hypergeometric test (Supplementary Fig. 4a and Supplementary Data Files 8–**10**)  Supplementary Data 10
Genes (27): ADH1C, ALKBH3, APOA1, C5, COX8A, CSF3, CXCL12, DISP1, ETV5, FBN1, FGF23, FOSL2, HAVCR2, IL17F, IRF1, JAK1, KHDRBS3, MECP2, MLH3, MTA1, NOTCH1, PPP3CC, SELE, SLC11A1, SPP1, SQSTM1, UCP2

Column: 41467_2021_21146_MOESM12_ESM.xlsx-Supplemental_Data_File_10-Unnamed_172
Caption: according to analyses using the hypergeometric test (Supplementary Fig. 4a and Supplementary Data Files 8–**10**)  Supplementary Data 10
Genes (27): ABCG2, ADD1, BMPR1A, BRF2, CDH13, CLCN6, CXCR2, CYP2B6, CYP3A5, DPYD, FAM167A, GPX1, IGF1R, ITGAL, KIR2DS2, LAMA1, LGR5, LRP1B, MEGF6, NR1I2, NT5E, SERPINA1, SFTPD, SHMT1, TAP2, UBASH3B, VHL

Column: 41467_2021_21146_MOESM12_ESM.xlsx-Supplemental_Data_File_10-Unnamed_173
Caption: according to analyses using the hypergeometric test (Supplementary Fig. 4a and Supplementary Data Files 8–**10**)  Supplementary Data 10
Genes (27): ARHGAP35, ATP2B4, BCL6, C9, CCR2, CRP, CRYGD, CYP2C19, DHRS7B, DNAI7, F5, FCGR3B, IKZF1, IL6R, KCNE2, LBP, MAP3K1, NOS2, PSTPIP1, RGS1, SCARB1, SMC1A, SPARC, SPP1, SRXN1, TIMP1, TNFRSF1A

Column: 41467_2021_21146_MOESM12_ESM.xlsx-Supplemental_Data_File_10-Unnamed_174
Caption: according to analyses using the hypergeometric test (Supplementary Fig. 4a and Supplementary Data Files 8–**10**)  Supplementary Data 10
Genes (27): ADH1B, ADRB2, CASP1, CBS, CCL7, CCR3, CCS, CIITA, CSF3R, CTNNB1, DROSHA, GPX1, HMGCR, HUS1, MTR, NFKB2, NR3C1, PDIA5, RGS4, SFTPB, SH2B3, SNUPN, TBP, TGFBR1, TNFRSF1B, TSLP, VEGFA

Column: 41467_2021_21146_MOESM12_ESM.xlsx-Supplemental_Data_File_10-Unnamed_175
Caption: according to analyses using the hypergeometric test (Supplementary Fig. 4a and Supplementary Data Files 8–**10**)  Supplementary Data 10
Genes (27): ADRA2C, BAX, C3, CASP3, CD36, CYP2E1, FUT8, GSTA1, HDAC8, HFE, HLA-DQB2, KIR2DS4, MNAT1, NAMPT, NOTCH1, ODC1, PHACTR1, PHOX2B, PTGER3, PTK2, SEL1L, TLR7, TNNI3, TNPO3, WNK1, XRCC1, ZFP37

Column: 41467_2021_21146_MOESM12_ESM.xlsx-Supplemental_Data_File_10-Unnamed_176
Caption: according to analyses using the hypergeometric test (Supplementary Fig. 4a and Supplementary Data Files 8–**10**)  Supplementary Data 10
Genes (27): ADIPOQ, APEX1, BAIAP3, BFAR, C5, CHRNA3, FKBP1B, FZD4, HLA-DRB3, IL1R2, ITGB3, KIDINS220, LIPG, MMP13, NEK6, PRL, PTGS2, PTPN22, RET, RIGI, RORA, SLC11A1, TCEAL1, TGFBR2, TLR1, TNFRSF10A, VEGFA

Column: 41467_2021_21146_MOESM12_ESM.xlsx-Supplemental_Data_File_10-Unnamed_177
Caption: according to analyses using the hypergeometric test (Supplementary Fig. 4a and Supplementary Data Files 8–**10**)  Supplementary Data 10
Genes (27): BCL11A, CCL2, CD40, CDK7, CFI, CXCL12, FCER1A, FMO2, IL6, KCNH2, MBOAT7, MET, MPO, NEXN, PKD2, POLR2B, RETN, SCN5A, SELE, SH3RF3, STAT3, TCF7L2, TLR5, TNFSF4, UBASH3A, VHL, XRCC3

Column: 41467_2021_21146_MOESM12_ESM.xlsx-Supplemental_Data_File_10-Unnamed_178
Caption: according to analyses using the hypergeometric test (Supplementary Fig. 4a and Supplementary Data Files 8–**10**)  Supplementary Data 10
Genes (27): APOB, APOBEC3B, CCR2, CXCL12, CYP2A6, DEFB4A, FGFR4, GNB3, GSTO1, INPP5D, KIR2DL5A, MAD2L2, MED14, MTA1, MYL3, NRXN3, PAX4, PAX8, RIPK1, SAA1, SFTPB, SLC6A4, SUFU, SYK, TNFRSF14, TRAF2, USP9Y

Column: 41467_2021_21146_MOESM12_ESM.xlsx-Supplemental_Data_File_10-Unnamed_179
Caption: according to analyses using the hypergeometric test (Supplementary Fig. 4a and Supplementary Data Files 8–**10**)  Supplementary Data 10
Genes (25): ABCG2, ADCY5, ANGPT2, C4A, CD19, CHRNA5, DUT, ENPP1, ERBB3, FANCD2, GSTO1, HBE1, HLA-DQB2, IL23A, LARS1, LRP6, MMP2, MYH1, NEB, PRPF31, RUNX1, SDC4, SDHB, SELL, SLC22A5

Column: 41467_2021_21146_MOESM12_ESM.xlsx-Supplemental_Data_File_10-Unnamed_180
Caption: according to analyses using the hypergeometric test (Supplementary Fig. 4a and Supplementary Data Files 8–**10**)  Supplementary Data 10
Genes (27): ATP1B2, C9, CACNA1C, CAT, CYP17A1, FPGS, GNRH1, HDAC9, HFE, HIF1A, HLA-DQB1, HSPA1B, IL22, MED12, PECAM1, PIGA, PIK3CA, PON1, RAD54B, RNASEL, SCNN1A, SELP, SETBP1, SIRPA, SMARCA2, TLR8, TRPV1

Column: 41467_2021_21146_MOESM12_ESM.xlsx-Supplemental_Data_File_10-Unnamed_181
Caption: according to analyses using the hypergeometric test (Supplementary Fig. 4a and Supplementary Data Files 8–**10**)  Supplementary Data 10
Genes (27): ABCG2, ATRX, BANK1, CASP1, CCL3, CCNC, CD14, DNPH1, ERCC2, FCGR2B, FLCN, FOXP3, HFE, HOPX, IFNB1, IGF1, IL1B, IRF5, KIR2DS5, LPA, MAP3K7, NCF1, NRG1, SDHD, SIRT1, SLC2A9, TLR7

Column: 41467_2021_21146_MOESM12_ESM.xlsx-Supplemental_Data_File_10-Unnamed_182
Caption: according to analyses using the hypergeometric test (Supplementary Fig. 4a and Supplementary Data Files 8–**10**)  Supplementary Data 10
Genes (27): AIP, BCL2L11, CASP3, CDK6, ESR1, ESR2, F11, F2, FGB, HMOX1, IFRD2, IL1A, ISL1, KLRC1, LIPG, MBNL1, MTHFD1, NOD2, NR3C1, PCDH1, PPARD, PPP1R15B, RETN, RPLP2, SCNN1A, TBX3, UBE2L3

Column: 41467_2021_21146_MOESM12_ESM.xlsx-Supplemental_Data_File_10-Unnamed_183
Caption: according to analyses using the hypergeometric test (Supplementary Fig. 4a and Supplementary Data Files 8–**10**)  Supplementary Data 10
Genes (27): ARID5B, BARD1, BDKRB1, CYP2C9, ERCC5, GCLM, HRAS, IL18, IL6R, KCNH2, KL, LAMA2, MICB, MTRR, MUC5AC, PINK1, PLAU, PTPN1, RYR2, SAA1, SMAD7, TERT, TNFRSF10A, TNFSF13B, TOMM40, XRCC1, XYLB

Column: 41467_2021_21146_MOESM12_ESM.xlsx-Supplemental_Data_File_10-Unnamed_184
Caption: according to analyses using the hypergeometric test (Supplementary Fig. 4a and Supplementary Data Files 8–**10**)  Supplementary Data 10
Genes (27): CD86, CNR1, COL1A2, CSF2, CYP2B6, CYP2C19, ERCC6, FTO, GAA, HIF1AN, IGF2R, IL10RA, INS, IRF5, KIT, LIPG, MAN2C1, MED13, NEDD4L, PARP1, PAX2, PLAT, RNASE3, SLC4A3, TLR6, TLR7, UGT2B15

Column: 41467_2021_21146_MOESM12_ESM.xlsx-Supplemental_Data_File_10-Unnamed_185
Caption: according to analyses using the hypergeometric test (Supplementary Fig. 4a and Supplementary Data Files 8–**10**)  Supplementary Data 10
Genes (27): ADRB2, BCL2, BIRC5, COL11A1, CSF3, CXCR2, CXCR4, CYP4A11, DNASE1, FHL1, FOXP3, IRX4, MAPKAP1, MIA3, MRAP2, MYO1D, PCNA, PHRF1, PLAUR, SERPINA1, SLC40A1, SLC45A2, SLC6A1, SLC8A1, TBX21, UIMC1, VDR

Column: 41467_2021_21146_MOESM12_ESM.xlsx-Supplemental_Data_File_10-Unnamed_186
Caption: according to analyses using the hypergeometric test (Supplementary Fig. 4a and Supplementary Data Files 8–**10**)  Supplementary Data 10
Genes (27): AIF1, ALOX15, APOE, ATIC, ATXN7, BDNF, BID, CYP3A5, DENND2C, DNMT3A, DNMT3B, EDN3, FASLG, HLA-B, HP, HYAL2, KIR2DL5A, MMP9, NOS1, PLA2G4A, PRL, SLC9A1, TEP1, TNXB, VEGFA, VWF, XCL1
